Gene lists read by software from the paper's tables and supplementary files (Rummagene). Names were converted to human gene symbols, whatever the organism studied; row order is not kept.

Genes (1295): CREB5, NLGN3, DNAH2, PHLDA3, ANO5, PTTG2, H4C8, MKI67, EIF4A3, PEX11A, VWF, TDRD6, CA2, PER1, SLITRK4, CYGB, KANK1, GPR34, GP1BB, CTSL, CA4, FFAR4, VSIG1, ANKUB1, PXDNL, PTPRH, NT5M, JUND, GAB2, CBS, PLK3, SGMS2, MSH4, PRSS22, ERF, KRT81, KIF18B, NLN, MYO10, JCHAIN, PNRC1, RAPSN, DEGS2, CERCAM, RASGRP4, SPAG4, NAMPT, STUM, CD82, DGAT2, PTPRN, DDX3X, MPIG6B, ADRB2, IL1RN, DRC12, ITGB4, SLC2A3, TMEM154, STARD10, NCF1, MS4A7, ICAM3, CAVIN2, TPBGL, FRRS1, GIMAP8, CYP2D7, SEC14L2, E2F8, SPRY2, MAFB, MYBPH, KNL1, RNF19B, ERGIC1, TNFRSF12A, RGS2, HAVCR2, HMMR, ENPP5, KCTD12, PFKFB3, REPS2, CFAP92, SLC29A1, HMOX1, CD180, CACNA1E, APOL4, SPMIP6, HJURP, MPP3, RGPD1, ZNF547, ERBB3, MAP1LC3B2, TGM3, MISFA, THBS2, SPI1, PLEKHG6, NR1D1, TNXB, ZNF385D, TSEN34, RGPD2, TREML2, LAMC3, NRG1, GASK1B, NPIPB6, SMCO4, GK3, MATN1, CXCL8, UPB1, DPP4, WNT5B, SYTL4, VCAN, LINGO4, TMCC1, KCNMB1, RNASE2, SMOX, DEPDC1, CCDC71L, ZC3H12A, P4HA2, CASTOR2, CSF1, C1QA, LRRIQ3, CPPED1, CHCHD10, NELL2, GSTO2, RUBCNL, PRMT2IP, CCL3L3, POLQ, PF4V1, IGFBP2, ZBED8L, KYNU, PTPRF, CORO7-PAM16, SIGLEC1, ESR2, PTGDS, NETO2, DYNLT4, HSD17B13, PARD3B, PDK4, MATCAP2, LIMS2, PPL, NFKBIZ, ENPP4, DIAPH3, CBX4, SOCS6, MYEOV, MTMR11, MSMO1, CMTR2, LTK, KDM6B, ADA2, DAAM2, RAD51, SHE, LOXL4, IL1RAP, SLC19A1, SHTN1, ABHD5, AMPH, DZIP1L, DLGAP5, RAB3C, EREG, CIBAR1, CMTM5, EFCAB12, MOK, ICAM1, LRG1, NUP43, DBNDD1, PBX1, PPCDC, FAM43A, COXFA4L3, GINS2, GDF15, ZSCAN18, TIGD6, ALDH1A1, FOLR2, H2BC21, FLVCR2, PPP1R17, ZNF628, FASLG, PRRG2, C3AR1, CIART, FCN1, TFEC, HEY1, EPHB1, ZDHHC11B, CLEC18A, GPRC5B, LIPN, RNF39, ELOVL3, SLC22A14, ESPN, FBXO45, SMIM15, ZNF443, PKIG, PP2D1, VIT, CSF1R, CATIP, HAPLN3, RELB, TBC1D8, OLAH, COL11A2, RNF24, ESCO2, PDLIM7, ZNF572, TGFB1I1, CFAP58, ABHD12B, TGM2, H2AC18, IGSF22, DNAJB5, KIF2C, HYLS1, FBXO30, MYLK, CTNND1, FGF13, H2AC6, MANSC1, HCAR3, SLFN11, ACVR1C, DAPK2, ZFP36, SLC7A9, GK, RNF222, EPB41L3, CTLA4, HCAR1, ALDH1A2, PLAUR, TP53RK, COL1A1, FAM124B, PTPRO, MFAP3L, BORCS8-MEF2B, TECPR2, LAMB2, OSER1, EDN1, BEND7, NINJ2, MRAS, NIBAN1, ACER1, CTTNBP2, PTGS2, GAL3ST4, PEAR1, RUFY4, FLT1, DTWD2, MYBPC3, MBD6, LEP, ZNF2, C1QC, KCNS1, INTU, SUSD2, ARMC9, RAP1GAP, NABP1, GPR3, CSF3R, ENKUR, ADPRH, H3C15, SHCBP1, ACKR3, PABPN1L, MNMIP1, BCDIN3D, HAL, PALLD, PBX2, NLRC4, FFAR3, EGR3, PTPRB, GPR82, GAREM1, CPED1, IL17D, CITED4, ABHD6, ACTA1, DCST1, NCAPG, TNC, SCIMP, EPPK1, ENAM, KISS1R, ARMCX1, HBQ1, RBKS, RAF1, STX3, ZSWIM3, SLC22A4, SPIN4, BBS12, CACNB4, CACNA1I, ATG9B, RETREG1, VSIR, MGP, MYH10, ARAP3, CEP19, KLHL9, SMAD9, GPR162, RIPK4, SMPDL3A, DACT1, RRP12, SDK2, MRC1, ZNF90, CORIN, PMP22, TZMP1, NSUN7, TMEM238, IFITM5, KLF5, PDZK1IP1, CD83, NOTCH3, SLC13A5, RIN2, KCNIP4, TCP11L2, CLDN23, B3GNT4, EDA2R, IGSF9, GJB6, TSPAN9, ANKRD55, IFITM2, PLS3, ID1, SYCE2, ECRG4, CALCRL, BOK, NRXN2, CALHM6, CENPA, C19orf33, PRDM8, ENTPD2, SLC8A3, FOS, KRT18, FZD2, SLC24A4, RCVRN, S1PR3, CEACAM1, ITLN1, HGF, PIK3R3, SDC2, SEMA5A, NDFIP2, PPP4R1, COL18A1, NAV3, CXCL10, KIF27, DLEU7, RGL3, ANGPT1, DRC5, INKA2, MORN3, ALOX12, FHDC1, MMP25, TLE3, TMEM51, TRIM61, KIF20A, DHX34, RGL4, HNMT, TRPM6, ZNF234, CLEC4G, B3GALNT1, B3GALT2, MYADM, MTSS2, PPP1R15A, GFRA2, PPP1R1B, MED18, KIR2DL3, NECTIN4, CRABP2, C11orf42, ESAM, GPR84, WASF3, SH3D19, SCIN, TPST1, HIC1, GPR27, MYOF, ZBTB7C, TUBA1A, PRR7, STAC3, H2AC19, MAP7, P2RY6, FFAR2, S100Z, CPNE5, CENPE, H3C10, NRGN, ITPK1, CLEC18B, ARHGEF4, FOSL1, VENTX, SLC10A1, ALPK1, FOXJ1, PLEKHG5, NR3C2, IFT56, H3C14, RHPN1, SPEG, ANXA3, C1R, CADM4, HOXA5, DTX1, SLC22A3, SAT1, DEPDC1B, MXD1, CXCR4, YAE1, TMEM163, GPR141, CNN3, MEIS1, DHFR2, GPR20, LYPD4, LY6G6C, FBRS, OSM, TREML4, CTTN, DOC2A, PDGFRA, PDGFRB, LPAR6, AP1M2, RSPH14, SLC28A3, BMX, ANKRD31, CXCL6, GTSE1, ROPN1L, SCN1B, TRIB1, B3GNT8, PPP1R14A, EDA, TRPC5, CACHD1, SLC26A8, CENPI, MEOX1, TRIM74, MANEA, GCNT7, LZTS3, KL, FCGR3B, GLT1D1, MS4A14, FAM153A, ZDHHC18, VCAM1, GNB3, YPEL5, AMPD2, ZNF667, PIGM, ASCL5, SPOCD1, HEMGN, SCN11A, CCNJL, B3GNT5, CKS2, PROK2, ACSL1, OR52K2, DAB1, SYDE1, SMIM10, GPR137B, YAP1, KRT23, ARHGAP29, CD38, LYVE1, ASPM, CCRL2, TRIM36, ZNF462, DENND3, PLLP, CNNM2, KIF15, SEMA3B, TMEM236, FAM184A, LIF, ACTN1, ZEB1, HIP1, SELL, MAP1B, TNFAIP3, MMP28, SAXO2, BMP2, MERTK, GFI1B, ZNF780A, DNAH7, SMAP2, MSRB1, DDIT3, NCBP3, PGBD2, ATP8B1, FAM110C, TYMS, LMTK1, OSMR, PROC, SPACA6, CD163L1, GPSM3, UNC5A, LPAR1, MAP1LC3A, TRABD2A, GPA33, MBOAT2, TRMT9B, SH3RF1, BCL3, KIF14, CA6, MGAM, STARD13, H2AC8, CSRP2, DNAJC25, ZNF394, LTB, BCL11B, IFIT2, MED25, OAZ2, CETP, ZG16B, CEP55, SCN5A, CES1, MAP3K15, DMTN, TSPEAR, NTN4, CDKN1C, IMPA2, CHRM4, HLX, PANX2, AEBP1, HSD17B3, RFX2, TIFAB, TRIM9, PGAM4, KREMEN1, LFNG, DSCC1, F2RL1, SPATA31H1, GPR17, ELF3, KY, CHDH, TOP2A, AQP9, MECOM, PRKN, TNK1, SEZ6, PLCL1, KCND3, UBALD2, SUCNR1, PGLYRP1, TICAM2, FZD1, AP5B1, KRT8, CD27, DOCK1, MED20, TSPAN15, XKR8, RUMY4, TP53INP2, ARHGEF33, MTHFD2, KRTAP16-1, CEP63, LILRB4, C14orf132, CNTNAP3, ACP2, KCNE3, PTCRA, GPR15, SYN1, SOD2, PLA2G7, TNFAIP6, BASP1, AKR1C3, FOSB, CD248, ACOXL, GARIN1A, TMIE, MYCL, GHRL, INSL3, LARGE2, FSCN3, MINDY4, CHGA, SCRG1, CDH2, SLC25A37, MCAM, NHERF4, CLU, CAPNS2, POU5F1, NTN3, CTRL, TENT5B, TCEA3, SLC35D3, COL5A1, SLC6A6, CEP15, IDH1, PF4, KIF4A, AQP1, BCL2A1, FAM174A, BEX2, NOS3, TUBA8, PADI2, FXYD6, LRRC4B, MEF2B, CYP17A1, ECE1, DBN1, INHBB, PPP1R3G, LEF1, GPBAR1, STEAP4, FGD6, FAT4, TUB, ZNF772, H4C9, RAD54L, DIPK1B, EGFL7, PRRT1, FAM53C, SLC22A1, AKAP5, PALM3, FAM81B, ZNF614, FLT4, PTGFRN, CD300C, KIF23, AMN, TNFRSF10C, TGM4, SHROOM4, MPEG1, ADGRG3, MEGF6, EPHX2, PGGHG, PLPP3, RAB44, LMNA, MYO5B, CSF2RB, APOA1, GP9, VNN2, CLEC6A, HGD, XPO6, RIMBP3, KAZN, PLA2G4A, PAPLN, PRDM5, TTC9, SRGN, LYZ, LPAR3, NFIL3, IFRD1, CLDN4, H2BC11, CTTNBP2NL, TRIM58, GRIK5, ANKRD50, SENP8, GCA, SLC1A4, CYSTM1, CXCL1, HAS1, MID2, FARP1, CISH, ST6GALNAC2, PCBP3, P2RY2, CELA1, RAB36, GLB1L, TAS2R40, C5AR1, NECAB2, PKMYT1, PBXIP1, SPOCK1, HLF, CCDC148, ARK2C, MCM10, MPL, C17orf58, FTCD, CXCR1, TNFSF15, CCDC17, FXYD1, CFAP184, FBXL13, KRTAP5-1, CCR3, MARCKS, FHL1, PPARG, PPEF1, LRRC32, PDLIM4, EXOC3L2, RARA, ANOS1, TMEM45B, APCDD1, SIGLEC7, LPIN3, MFSD6L, LRRC4, TBXA2R, RPE, LAMB1, CORO2B, GRK7, PDE6A, ZC3H10, LRRC69, BCL6, ARHGEF40, ANKRD35, FCGR2A, GNAZ, SLC27A2, EEPD1, GSN, FUCA1, IHO1, SMPDL3B, TCF7, DOCK5, STAB1, LGI4, H1-2, THAP10, SH3TC2, GRIP2, NR4A3, ANK1, NR4A2, SLC24A3, IGF1R, SLC47A1, CYP1B1, FBXL16, STK32B, TREML1, MAPK3, FAM209A, CASS4, SCARF1, ADORA2A, TPX2, CYP4F3, DHRS12, KBTBD6, GPRC5C, C1QTNF4, SASH1, CHI3L1, KCNJ1, C17orf107, SOCS3, HHLA2, MTURN, CYTL1, GIPC3, CD33, TRAPPC3L, EPB42, PCSK1N, RRM2, PGLYRP2, CYBB, SMG8, CXCR2, H3-3B, EBI3, PI3, NFKBIA, NUP210L, MBOAT7, VWA3A, DYNLT5, OR2W3, PHC2, LACC1, SLC1A3, FAM20A, ID3, ERICH3, MUC1, CEACAM3, GPC2, PHACTR1, TDRD12, LY6G6F, DPEP3, SLC17A3, INMT, ALPL, SLPI, DNAJC25-GNG10, ANLN, KLK1, OTX1, SSTR3, CYP21A2, ADAMTS1, CSRNP1, TMEM88, FXYD7, RNF149, ADGRE3, CD163, S100A9, FMNL2, CKAP2L, LGI2, CLEC4E, SCRT2, EOMES, RERE, NKX3-1, TMEM119, LRP1, ITM2B, RPGRIP1, LRFN1, GABARAPL1, BUB1B, BEST1, DDO, SPC24, APOBEC3B, MSR1, CCDC88A, DUSP1, CSPG5, ISM1, AASDHPPT, GP6, CHIT1, AIFM3, UGGT2, MS4A4A, HTRA4, GRAMD1C, MRPL50, CLEC18C, GBP6, SOFU1, TMEM150B, TNFRSF13C, SPRED1, BBS10, GLUL, TMED7-TICAM2, LDHD, C1QB, CMTM2, GOLGA8Q, PTGDR, CCR10, TMEM178A, DMRTC2, PI16, ZDHHC19, PPIF, ACVRL1, RAB19, CD36, SFN, CCNP, EFHC2, LGALSL, KIAA0319, NEK2, KIF11, RDM1, ZBTB6, DDIAS, FPR1, LENG9, ITPRIPL2, FOXO3, IL1R2, FPGT, RGS17, TMEM144, PHOSPHO1, E2F7, SFRP5, ISG20, H2BC18, CEACAM4, ATP8B4, SMIM24, TUBB1, ZNF322, SH3PXD2B, ZNF695, FAM209B, ZNF501, GCM1, TNFRSF17, NCF4, CCL3L1, SMTNL1, IRS2, TMEM164, FTH1, ZNF541, KIF5C, ERI2, SDSL, DKK3, ADAMTS5, EPHB3, RPS28, SEC14L1, IFITM10, SLC5A9, CYB561D2, CLDN9, BYSL, DUSP2, BTBD19, RGS6, QNG1, CLEC10A, TAGLN2, PLXNB3, MNDA, DUSP4, EPHB2, RTP4, TEDDM1, SHH, GNG10, IQCN, SLC22A16, CNTNAP1, ZBTB3, DNAJB7, VSTM1, ASGR2, ASPRV1, SEMG1, C2, RFK, MFAP3, SERPINB2, ZNF703, NR6A1, WDR5B, LSMEM1, VWA7, ZNF662, GZMK, WNT7A, DLC1, APBB2, KIAA0825, NACAD, FSTL1, CDC25A, BTNL8, FAM194C, MAFF, CLEC9A, SLC45A4, HIF1A, CNTLN, NINJ1, MYH11, COL4A2, WFDC3, CDC20, GAS2L3, ZBED8, CACNA2D3, OTOF, RORB, TMEM132D, C5AR2, KIT, PGCKA1, H2AC15, AOC3, CNTNAP3B, PDE8B, RAB39A, CYP2F1, WHRN, SLC16A10, FPR3, MOCS3, PELI1, ALDH1L2, FCAR, CNR2, FOLR3, CD209, CX3CR1, GPR18, COL6A1, AOC2, GIMAP7, CAPN13, WLS, CEBPB, MME, SPC25, TGFA, TMEM40, SAMD14, IL1R1, P2RY14, NFASC, LSR, IFNG, TDRD9, BMP6, PLEKHH2, SLCO2B1, SGK1, TNNC1, CD300E, KCTD6, CD86, SGPP2, AQP10, TNFRSF25, UPK3B, PLIN5, DOCK4, SIRPG, C1orf116, PLIN4, MIDN, SAMD4A, HYKK, NEBL, GALNT14, EHHADH, PTAFR, CA14, GRK3, CENPW, SLC37A2, EZHIP, MPZL1, JUNB, CD1D, RIMBP3B, EDAR, MAK, IGSF23, EPHB4, LIMK2, TMC3, CGAS, CLDN5, CCR2, ABTB1, SPATA31G1, NODAL, R3HDM4, KCNK7, EGLN1, TRARG1, GNB2, LILRB3, ITGB5, SLCO4C1, BIRC5, ETNK1, CXCL5, YPEL3, DIRAS1, CPVL, SIPA1L2, KCNB1, IGDCC4, TESK2, TAS1R1, MS4A6A, HECW2, SH2D1B, OVGP1, CDKN2D, AKAP19, RCAN3, CFAP45, CMTM8, ELAPOR1, LRP10, NFKBID, EIF1, MADCAM1, EPHA1, CIMAP1A, NCK2, CLIC2, FBN2, H3C1, TREM1, PMAIP1, PARS2, DTL, EEIG1, FFAR1, SLC12A1, ADAP2, CALY, MFSD2B, SLC4A10, CACNG8, CMYA5, ORM1, TEK, IFI27, CCR5, CRACDL, SIGLEC16, CRIP2, CDKN2B, MYO3B, TTC39A, FPR2, TLR7, KCNJ15, SLC16A14, MAP3K7CL, SLC22A17, KRT86, NRCAM, FKBP8, SPP1, CCDC68, ANGPTL1, ADM, SYNC, HCAR2, SDC3, ITPRIP, NANP, MAL, LCMT2, REM2, NLRP6, OLFML2B, BTG2, CLSPN, LOXL1, TMEM158, PDE4B, DGKK, G0S2, TCN2
Column: JCMM-25-8271-s004.xlsx-corrected-LC1_vs_normal-Gene_name
Caption: vs N (1838 DEGs) were identified, with only 765 genes overlapping (Figure 4A, File **S4**)  File S4  Click here for additional data file

Genes (9): TRPC1, MSR1, NR3C2, FXYD7, CEACAM6, HK3, RLN2, CEACAM1, SLC36A1
Column: JCMM-25-8271-s007.docx-3-Gene_ID
Caption: individual before clinical treatment. The clinical characteristics of all subjects are summarized in Table **S1**  Table S1‐S4  Click here for additional data file

Paper: PMC8419186 (part 3 of 3)
